Paper: PMC6315181
Gene lists read by software from the paper's tables and supplementary files (Rummagene). Names were converted to human gene symbols, whatever the organism studied; row order is not kept.

Column: fncel-12-00507.nxml--Markers
Caption: Previously, we showed that **2**  Results of flow cytometry in microglia cultureCD11bCD16CD40CD45CD86CD163CD200CD206
Genes (6): CD40, CD86, MRC1, CD163, PTPRC, CD200
